Paper: PMC11858311
Source: Rummagene, which extracts columns of genes from supplementary tables. Genes are given as human symbols even where the study used another organism, and not in the table's order.

Column: microorganisms-13-00235.nxml-Table_5-Unnamed_0
Genes (11): CAT, CLDN1, GCG, HSPA1A, MUC2, NOX4, OCLN, SOD1, TJP2, TLR2, TLR4
